Source: Rummagene, which extracts columns of genes from supplementary tables. Genes are given as human symbols even where the study used another organism, and not in the table's order.

Genes (1133): AARS1 ABCB9 ABCE1 ABCF2 ABHD10 ABI1 ABRACL ACADVL ACAT1 ACAT2 ACIN1 ACLY ACO2 ACOX1 ACP1 ACSL4 ACTB ACTBL2 ACTG1 ACTN1 ACTR2 ACTR3 ADAR ADISSP ADK ADRM1 ADSS2 AFG2B AGPS AHCY AHNAK AHSA1 AIMP2 AIP AK2 AKAP1 AKAP12 AKR1A1 AKR1B1 ALCAM ALDH18A1 ALDH3A2 ALDH7A1 ALDH9A1 ALDOA ALG3 ANKHD1 ANKLE2 ANKRD17 ANKRD40 ANP32A ANP32E ANXA1 ANXA11 ANXA4 ANXA7 AP1B1 AP1G1 AP2A1 APEX1 APOBEC3A APRT ARCN1 ARF4 ARFRP1 ARHGAP40 ARL6IP1 ARL6IP4 ARL8A ARMCX3 ARPC1A ARPC2 ASCC3 ASMTL ASPHD1 ASS1 ATAD2 ATE1 ATF1 ATG3 ATIC ATP1B1 ATP2A2 ATP2C1 ATP5PO ATP6V0D1 ATP6V1B2 ATP6V1C1 ATP6V1G1 ATPAF2 ATXN10 ATXN2 ATXN2L ATXN7L3B AVEN BABAM2 BACC1 BAG3 BAZ1B BCAP29 BCAT2 BCCIP BCL10 BCLAF1 BDH1 BLOC1S5 BLVRA BMS1 BOLA2 BOP1 BPNT1 BRAT1 BRCC3 BRIX1 BSG BTAF1 BTF3 BUB3 BUD31 BZW2 C1QBP C1orf35 C2CD2 C3 C8orf33 C8orf82 C9orf78 CACUL1 CACYBP CALR CAND1 CAP1 CAPN1 CAPN2 CAPNS1 CAPZB CAST CBL CBX5 CBX8 CCAR2 CCDC25 CCDC86 CCNT1 CCT2 CCT3 CCT4 CCT5 CCT6A CCT7 CCT8 CD274 CD276 CD44 CD59 CD81 CD99L2 CDAN1 CDC16 CDC42 CDC5L CDK16 CDK2 CDKN2AIP CEBPB CFL1 CGAS CHAC2 CHAF1A CHCHD1 CHCHD3 CHD4 CHERP CHLSN CHMP5 CHORDC1 CISD2 CIZ1 CKAP4 CKAP5 CKB CLIC1 CLIC4 CLTB CLTC CLTCL1 CLUH CMAS CMBL CNBP CNN2 CNN3 CNOT2 CNOT7 CNPY3 CNPY4 COG3 COMT COPA COPB2 CORO1C COX17 COX6B1 COXFA4 CPNE1 CPNE3 CPOX CPSF6 CPT1A CPT2 CPVL CRABP2 CRBN CRKL CS CSDE1 CSE1L CSK CSNK2A2 CSRP1 CSTF2 CTCF CTNNAL1 CTPS1 CTSB CTSC CTSD CTU2 CUL3 CUL4A CWC27 CYB5R1 CYC1 DARS1 DAZAP1 DBN1 DBNL DCTN1 DCTN4 DCUN1D5 DDAH1 DDB1 DDX1 DDX17 DDX18 DDX21 DDX31 DDX39B DDX3X DDX46 DDX5 DDX52 DDX54 DDX56 DDX6 DEK DFFA DFFB DHX15 DHX57 DHX9 DIAPH1 DIS3 DLD DNAJA1 DNAJB1 DNAJC2 DNAJC7 DNM1L DNMT1 DNPEP DPYSL2 DRAP1 DRG1 DSTN DUT DYNC1H1 DYNLL1 ECH1 ECHS1 ECPAS EDC4 EEA1 EEF1A1 EEF1B2 EEF1D EEF1G EEF2 EFTUD2 EIF1AX EIF2B4 EIF2S1 EIF2S2 EIF2S3 EIF3A EIF3B EIF3C EIF3F EIF3G EIF3J EIF3K EIF3L EIF3M EIF4EBP1 EIF4G1 ELAC2 ELAVL1 ELOC ELP1 EML4 ENO1 ENO2 EPB41L2 EPHX4 EPPK1 EPRS1 ERBIN ERC1 ERH ERI1 ERO1A ESD ESYT1 ETF1 ETFA ETFB EXOC1 EXOC5 EXOSC1 EXOSC3 EXOSC4 FABP5 FAF2 FAM120A FAM3C FAM91A1 FANCD2 FARSB FASN FASTKD5 FBL FBXO30 FEN1 FERMT2 FHL1 FKBP10 FKBP2 FKBP4 FKBP5 FLAD1 FLII FLNA FLNB FLNC FLYWCH2 FMNL3 FN3K FNDC3B FOSL1 FOXK1 FSCN1 FTSJ1 FTSJ3 FUBP1 FUBP3 FXR1 G6PD GABPB1 GAK GAPDH GAPVD1 GAR1 GART GATD3 GBF1 GCC2 GCN1 GCSH GDI1 GDI2 GEMIN5 GEMIN7 GFPT1 GGCT GINS3 GLG1 GLO1 GLRX GLRX3 GLUD1 GMPS GNAI2 GNB2 GNG12 GNL1 GNL2 GOLGA2 GOLGA3 GOLGA4 GOLGB1 GORASP2 GOT2 GPATCH8 GPC4 GPD2 GPHN GRB2 GRHPR GRPEL1 GRSF1 GSPT1 GSTO1 GSTP1 GTF2I GTF3C1 GTF3C3 GTF3C4 GTF3C5 GUK1 H3C15 HADHA HAGH HAT1 HAUS6 HCCS HDAC1 HDGF HDLBP HEATR3 HECTD1 HELLS HEXIM1 HGH1 HINT2 HK1 HK2 HLA-A HMGCL HMGCS1 HMOX2 HNRNPA2B1 HNRNPA3 HNRNPD HNRNPDL HNRNPF HNRNPH1 HNRNPK HNRNPL HNRNPLL HNRNPM HNRNPR HNRNPU HNRNPUL1 HNRNPUL2 HPRT1 HSD17B10 HSP90AA1 HSP90AB1 HSP90B1 HSPA1A HSPA4 HSPA4L HSPA8 HSPA9 HSPD1 HSPH1 HTATSF1 HTT HUWE1 HYOU1 IDH2 IDI1 IFI16 IFIT5 IGF2BP2 ILF3 IMPA1 IMPDH1 IMPDH2 IPO4 IPO5 IPO7 IQGAP1 ISG15 ITGAV ITGB1 ITPR3 IVNS1ABP IWS1 JAM3 KATNB1 KDELR1 KDM3B KHSRP KIF11 KIF4A KIF5B KIFBP KIFC1 KIN KLC1 KLC2 KLC4 KPNA1 KPNA4 KPNB1 KRI1 KTN1 LACTB2 LANCL2 LAP3 LARP1 LARP4 LARP4B LAS1L LCP1 LDHA LDHB LEMD3 LIG1 LMAN2 LMNA LMNB1 LNPK LPCAT1 LRPPRC LRRC47 LRRC59 LRRFIP1 LSM12 LTA4H LUC7L LYRM7 MACF1 MACROH2A1 MALT1 MANF MAP1B MAP2K1 MAP2K3 MAP2K4 MAP3K20 MAP4 MAPK1 MAPK14 MAPRE1 MAT2A MATR3 MCM2 MCM3 MCM4 MCM6 MDH1 MDH2 MED29 MED8 MEPCE MESD MGMT MGST1 MIF MIMS2 MIX23 MKI67 MMS19 MRE11 MRPL44 MRPL53 MRPS12 MRPS25 MRPS27 MRTO4 MSH2 MSH6 MSN MSRA MSRB2 MTA2 MTFR1 MTHFD1L MTMR1 MTPN MTX1 MYBBP1A MYH10 MYH9 MYO5A NAA10 NAA15 NAA16 NADK2 NAMPT NAPA NARS1 NASP NAT10 NAXE NCAPD2 NCAPG NCDN NCOA5 NDRG1 NDUFAF4 NDUFB7 NDUFS1 NDUFS5 NDUFV1 NECAP1 NELFB NFKB2 NHEJ1 NHP2 NIFK NIT2 NOC2L NOM1 NONO NOP10 NOP2 NOP56 NOP58 NOP9 NRDC NSF NSUN2 NSUN5 NT5C3A NTMT1 NTPCR NUBP1 NUBP2 NUCLEOLIN NUDC NUDCD1 NUDT12 NUDT8 NUFIP2 NUMA1 NUP153 NUP155 NUP214 NUP35 NUP50 NUP54 NUP85 NUP88 NUP93 NUP98 NUTF2 OAT OCIAD1 OCIAD2 OGA OGFR OPA1 ORC3 OSTC OTUD6B PA2G4 PABPC4 PAICS PAIP1 PAPOLA PARK7 PARP1 PAXX PBK PCBP1 PCBP2 PCMT1 PCNA PDCD11 PDCD6IP PDCL3 PDE12 PDHA1 PDHB PDLIM1 PDS5A PEBP1 PEMT PEPD PES1 PEX19 PFAS PFKP PFN2 PGAM1 PGK1 PGLS PGM1 PGM3 PGP PGRMC1 PHB1 PHF6 PHGDH PIK3CA PIN1 PITRM1 PKM PLEC PLIN3 PLPBP PLS3 PM20D1 PML PMM2 PMPCB PMVK PNN PNO1 PNPO POLA2 POLE4 POLR2G POLR3E POP1 PPA1 PPAT PPIA PPIB PPIF PPIG PPM1G PPME1 PPP2CA PPP2R1A PPP2R2A PPP4R2 PPP5C PPP6R1 PRDX4 PRDX5 PRDX6 PREP PRKAR1A PRKAR2A PRKCSH PRKDC PRMT1 PRP4K PRPF19 PRPF38A PRPF38B PRPS1 PRPS1L1 PRRC2A PRRC2C PSIP1 PSMA4 PSMA5 PSMA6 PSMB1 PSMB3 PSMC1 PSMC3 PSMC4 PSMC5 PSMC6 PSMD1 PSMD10 PSMD11 PSMD12 PSMD13 PSMD2 PSMD4 PSMD6 PSMD9 PSME1 PSME3 PSMG1 PSPH PTBP1 PTBP3 PTGES3 PTPN1 PTPN11 PTPN2 PTPN7 PUF60 PURB PUS1 PUS7 PWP2 PXN PYCR2 PYGB RAB13 RAB14 RAB18 RAB1A RAB21 RAB2A RABEP2 RABGGTB RABL6 RAC1 RACK1 RAD21 RAN RANBP2 RANBP3 RANBP6 RANGAP1 RAP1A RARS1 RARS2 RB1 RBBP4 RBM14 RBM34 RBM42 RBM5 RBMS1 RCC1 RCC2 RECQL RECQL4 REEP5 RELA RFC1 RFC3 RFT1 RHOA RHOG RIC8A RIN1 RIOX2 RMC1 RNF20 RNF40 RNGTT RNH1 RNMT RNPEP RO60 ROCK2 ROMO1 RPA1 RPAP3 RPE RPL10 RPL11 RPL12 RPL13A RPL14 RPL18 RPL18A RPL22 RPL23 RPL24 RPL27A RPL3 RPL30 RPL32 RPL36 RPL4 RPL5 RPL7 RPL7A RPL9 RPLP0 RPLP1 RPN1 RPS11 RPS12 RPS17 RPS2 RPS20 RPS21 RPS25 RPS26 RPS27 RPS27A RPS28 RPS3 RPS3A RPS4X RPS5 RPS6KB2 RPS8 RRAS2 RRBP1 RRM1 RRP1 RRP12 RRP1B RRP9 RSF1 RSL1D1 RSRC2 RTCB RTN3 RTN4 RTRAF RUFY1 RUVBL1 RUVBL2 S100A2 SAAL1 SACK1H SAFB2 SAMHD1 SAP30 SART1 SBDS SCARB2 SCRN1 SCYL1 SDAD1 SEC16A SEC23IP SEC61B SENP3 SEPTIN10 SEPTIN7 SEPTIN9 SERBP1 SETD7 SF3A1 SF3B1 SF3B3 SF3B5 SFN SGTA SH3GL1 SHMT2 SIRAL1 SIRT1 SIRT6 SKP1 SLC25A22 SLC25A5 SLC25A51 SLK SMAP2 SMARCA5 SMARCAD1 SMC1A SMC2 SMCHD1 SMG7 SMN2 SMNDC1 SMPD4 SMS SMTN SMURF2 SNAP23 SNAPIN SND1 SNRNP200 SNRNP40 SNRPD2 SNRPD3 SNX1 SNX2 SNX5 SNX8 SOD1 SON SP100 SPAG5 SPAG9 SPCS2 SPTBN1 SPTBN2 SQSTM1 SRP19 SRP68 SRP9 SRPK1 SRPRA SRPRB SRRM2 SRRT SRSF1 SRSF3 SSRP1 STAMBP STAU1 STIM1 STIP1 STK24 STK39 STRBP STUB1 SUCLA2 SUGP2 SUGT1 SUPT5H SURF6 SWAP70 SYMPK TACO1 TAGLN2 TALDO1 TAP2 TARDBP TARS1 TBC1D13 TBC1D15 TBC1D24 TBC1D4 TBCB TBL3 TCAIM TCEA1 TCOF1 TCP1 TELO2 TGFB1I1 THEM6 THOC1 THOC7 THUMPD1 TIGAR TIMM8A TLN1 TMED5 TMEM126A TMEM209 TMEM214 TMF1 TMPO TNPO1 TNPO3 TOE1 TOMM40 TOP1 TPI1 TPM3 TPP2 TPR TPT1 TRAF2 TRAP1 TRIM16 TRIM25 TRIM26 TRIP13 TRIP6 TRMT10C TRMT61A TRNT1 TRUB1 TSEN15 TSFM TSLIG3B TSN TSSC4 TTC1 TUBA1A TUBA1B TUBA1C TUBB4A TUFM TWF2 TXLNA TXLNG TXN U2AF2 U2SURP UBA1 UBA6 UBE2F UBE2L6 UBE2M UBE2O UBE3A UBFD1 UBLCP1 UBR1 UBR2 UBR4 UBR7 UBXN4 UCHL1 UNC45A UPP1 UQCRC1 UQCRC2 URB1 URB2 USO1 USP10 USP15 USP22 USP7 USP8 USP9X UTP14A UTP20 UTP23 UTP6 VARS1 VASP VCP VDAC1 VDAC2 VDAC3 VIM VPS4A VPS51 VPS53 WARS1 WDHD1 WDR1 WDR26 WDR41 WDR89 XPO1 XPO5 XPO7 XRCC5 XRCC6 YARS1 YWHAB YWHAE YWHAG YWHAH YWHAQ YWHAZ ZBTB11 ZBTB21 ZC3HAV1 ZCCHC8 ZNF326 ZNF346 ZNF428 ZNRD2 ZYX
Column: srep29808-s8.xls-Tabelle1-Supplementary_Table_7
Caption: Supplementary Table 7

Genes (597): AARS1 ABCE1 ABHD10 ACAT1 ACLY ACP1 ACTB ACTG1 ACTN4 ACTR2 ACTR3 ADGRL2 ADK ADPGK ADRM1 ADSL ADSS2 AGK AHNAK AIMP2 AIP AKAP12 AKR1A1 AKR1B1 ALCAM ALDH7A1 ANAPC7 ANP32E ANXA1 ANXA11 ANXA4 APEX1 APPL1 APRT ARPC2 ATIC ATP1B1 ATP2A2 ATP5PO ATXN10 ATXN7L3B BAG3 BPTF BRCC3 BSG BTF3 BUD31 C12orf57 C1QBP C5orf22 C9orf78 CACYBP CAD CAND1 CAP1 CAPN1 CAPN2 CAPNS1 CAPZA1 CAPZB CASP3 CAST CCAR1 CCAR2 CCN1 CCT3 CCT4 CCT5 CCT7 CCT8 CD276 CD44 CD55 CD59 CD81 CD99L2 CDC34 CDC42 CDC50A CFL1 CHCHD2 CHCHD3 CHLSN CHORDC1 CIAO1 CISD2 CKAP4 CKAP5 CKB CLIC1 CLIC4 CLTB CLTC CNBP CNN3 CNP CNPY3 COA7 COMT COPB2 COPE COPG2 CORO1C COX6B1 CPNE3 CPVL CS CSDE1 CSE1L CSNK2A2 CSRP1 CTBP1 CTBP2 CTNNA1 CTPS1 CTSA CTSB CTSC CTSZ CYB5R1 CYC1 DARS1 DARS2 DCTN1 DCTN4 DDB1 DDOST DDX1 DDX17 DDX18 DDX21 DDX39B DDX42 DDX5 DEK DENR DFFA DHX9 DLD DNAJA1 DNAJC3 DNAJC7 DNM1L DNMT1 DPYSL2 DPYSL3 DRG1 DSTN DUT DYNC1H1 DYNLL1 ECH1 ECHS1 EDC4 EEF1B2 EEF1D EEF1G EEF2 EFTUD2 EIF1AX EIF2S1 EIF2S2 EIF2S3 EIF3B EIF3J EIF3L EIF3M EIF4EBP2 EIF4G1 EIF4H EIF5 ELAVL1 ELOC ENO1 ENO2 EPB41 EPB41L2 EPHA2 EPPK1 EPRS1 ERGIC3 ERO1A ERP44 ETF1 ETFA ETFB EXOSC1 EXOSC3 EXOSC7 FAF2 FAM3C FASN FDFT1 FHL1 FHL2 FHL3 FKBP10 FKBP5 FKBP8 FLNA FLNB FLNC FSCN1 FTO FUBP1 FUBP3 FXR1 GALNT7 GAN GAPDH GART GDI1 GDI2 GGCT GLG1 GLO1 GLRX3 GLUD1 GLUL GMPS GORASP2 GOT2 GRHPR GRWD1 GSTP1 HADHA HAGH HAT1 HCCS HDGF HMGCS1 HNRNPA3 HNRNPD HNRNPDL HNRNPF HNRNPH1 HNRNPK HNRNPL HNRNPM HNRNPR HNRNPU HNRNPUL1 HPRT1 HSD17B10 HSP90AA1 HSP90AB1 HSP90B1 HSPA1A HSPA4 HSPA8 HSPA9 HSPBP1 HSPD1 HSPH1 HTATSF1 HUWE1 HYOU1 IDH3A IGF2R ILF3 INSR IPO5 IPO7 IQGAP1 ITGB1 ITPA JAM3 JTB KARS1 KHSRP KIF5B KIFBP KLC2 KPNA2 KPNB1 LAMC1 LANCL2 LAP3 LARS1 LGMN LMAN2 LMNB1 LMNB2 LPCAT1 LRPPRC LRRC47 LRRC59 LTA4H MAP1B MAP4 MAPRE1 MAT2A MCM2 MCM3 MCM6 MCMBP MDH1 MDH2 MESD MIF MMS19 MRPL37 MRPL53 MYH9 NAA15 NAGA NANS NARS1 NASP NCAM1 NCAPD2 NCDN NDUFAF8 NDUFS5 NDUFS8 NHP2 NIFK NIT2 NONO NOP2 NOP56 NOP58 NOTCH2 NPM3 NSF NSUN2 NTMT1 NUBP1 NUBP2 NUMA1 NUP155 NUP88 NUP93 NUTF2 OAT OCIAD1 OGT OSTC PA2G4 PAICS PARK7 PARP1 PAXX PBDC1 PCBP1 PCBP2 PCBP3 PCM1 PCMT1 PCNA PDCD2L PDCD6IP PDCL3 PDHA1 PDHB PDLIM1 PDXDC1 PEBP1 PEPD PES1 PFKP PFN2 PGAM1 PGK1 PGM1 PGP PHF5A PHF6 PHGDH PIGT PIN1 PITHD1 PKM PLS3 PMPCA PMPCB POLR1G PPA1 PPIA PPIG PPP1R7 PPP2CA PPP2R1A PPP2R5D PPP5C PPP6R3 PRDX1 PRDX4 PRDX6 PRKCSH PRKDC PRKRA PRMT1 PRMT3 PROCR PRPF19 PRPF4 PRPF6 PRPS1 PSAT1 PSMA4 PSMA5 PSMA6 PSMC3 PSMC6 PSMD1 PSMD10 PSMD12 PSMD2 PSMD4 PSMD6 PSMD9 PSME3 PTGES3 PTK7 PUF60 RAB14 RAB21 RAB32 RACK1 RAD21 RAE1 RAN RANBP2 RANGAP1 RARS1 RAVER1 RBM14 RBM28 RBM42 RCC1 RCC2 RELA RFC1 RHOG RNH1 ROMO1 RPA1 RPL10 RPL10A RPL12 RPL13A RPL14 RPL18A RPL22 RPL23 RPL24 RPL27A RPL3 RPL30 RPL32 RPL36 RPL4 RPL5 RPL7A RPL9 RPS11 RPS12 RPS2 RPS21 RPS27A RPS3 RPS3A RPS4X RPS5 RPS6 RPS8 RRBP1 RRM1 RRS1 RSL1D1 RSRC2 RTCB RUVBL1 RUVBL2 SART1 SCARB2 SCRN1 SEC13 SEC23A SEC23IP SERBP1 SF3A1 SF3A3 SF3B1 SF3B3 SF3B5 SGTA SHISA2 SHMT2 SLC1A5 SLC25A22 SLC25A5 SMC1A SMS SMU1 SNRNP200 SNRNP40 SNRPD3 SNX5 SNX6 SOD1 SPON1 SPTBN1 SRM SRP72 SRP9 SRPRB SRSF1 SRSF7 SSRP1 SSU72 STAMBP STIM1 STIP1 STK24 STRN3 STUB1 SUCLA2 SUGT1 TACC3 TACO1 TALDO1 TARS1 TBC1D13 TBC1D15 TBC1D24 TBCB TBCD TCP1 TIMM8A TLN1 TM9SF2 TM9SF3 TM9SF4 TMED1 TMED5 TMED7 TMPO TNPO1 TOMM34 TP53 TPI1 TPT1 TRIM25 TRIM28 TRMT112 TSEN15 TSFM TSLIG3B TSPAN6 TSSC4 TUBA1C TUFM TXN TXNDC15 U2AF2 UAP1 UBA1 UBA2 UBE2E1 UBE2M UBE2O UBE2Z UCHL1 UHRF1 UPF1 UPP1 UQCRC1 UQCRC2 UROD VCL VCP VDAC1 VDAC2 VDAC3 VIM VPS28 VPS51 WARS1 WDR1 WDR43 XPO7 XRCC5 YARS1 YTHDF2 YWHAE YWHAH YWHAQ YWHAZ ZFAND3 ZFAND6 ZNF326 ZNF428 ZNF598 ZRANB2 ZYX
Column: srep29808-s5.xls-Elution-Unnamed_3
Caption: Supplementary Table 4

Genes (426): ABCE1 ABRACL ACAT2 ACLY ACTB ACTG1 ACTN1 ACTN4 ADSL ADSS2 AFG3L2 AKAP12 AKR1B1 ALDH18A1 ALDOA ANP32A ANP32B ANP32E ANXA1 ANXA11 ANXA7 AP1G1 AP2M1 AP3D1 API5 ARCN1 ARF4 ASS1 ATIC ATXN10 BANF1 BAZ1B BLMH BOP1 BUB3 C1QBP CACYBP CALR CAND1 CAP1 CAPZA1 CAPZB CAST CBX1 CBX5 CCT2 CCT3 CCT4 CCT5 CCT6A CCT7 CCT8 CDC37 CDC42 CELF1 CFL1 CHORDC1 CKAP5 CKB CLTC CMBL CNBP CNN3 CNP COMMD9 COMT COXFA4 CPNE3 CRABP2 CS CSE1L CSRP1 CSTF3 CTPS1 CWC27 CYC1 DARS1 DAZAP1 DDB1 DDOST DDX17 DDX21 DDX39B DDX5 DEK DHCR7 DHX36 DHX9 DIAPH1 DNAJA1 DNAJC11 DNAJC7 DNM2 DSP DYNC1H1 ECHS1 EDC4 EEF1D EEF1G EEF2 EFTUD2 EIF1 EIF1AX EIF2S1 EIF2S2 EIF3A EIF3B EIF3D EIF3E EIF3G EIF3L EIF3M EIF4G2 EIF4H ELAVL1 ELOC EMC2 ENO1 EPRS1 ESD ETFB FARSB FASN FEN1 FHL1 FIS1 FKBP1A FKBP4 FLNA FLNB FLNC FSCN1 FUBP1 FUS GAPDH GART GBE1 GDI2 GLO1 GLS GLUD1 GNPNAT1 GOT2 GPI GPRC5A GTPBP1 HAT1 HDGF HINT1 HMGCS1 HNRNPA1 HNRNPA2B1 HNRNPA3 HNRNPD HNRNPDL HNRNPF HNRNPH1 HNRNPH2 HNRNPK HNRNPM HNRNPU HNRNPUL1 HPRT1 HSD17B10 HSD17B12 HSP90AA1 HSP90AB1 HSP90B1 HSPA1A HSPA4 HSPA4L HSPA8 HSPA9 HSPD1 HSPH1 HUWE1 HYOU1 IARS1 IARS2 IGF2BP1 ILF3 IPO4 IPO5 IPO7 KCTD12 KPNA2 KPNB1 LAMTOR2 LAS1L LDHA LDHB LMNB1 LRPPRC LTA4H MAD2L1 MAP4 MCM2 MCM3 MCM4 MCM5 MCM6 MDH1 MDH2 MIF MRPS7 MRTO4 MTHFD1 MTPAP MTPN MUCL1 MYH10 MYH9 NARS1 NASP NCKAP1 NDUFAB1 NHP2 NOP2 NOP56 NOP58 NPM1 NSUN2 NUBP2 NUP155 NUTF2 OAT OSTC PA2G4 PAICS PAIP1 PARK7 PARP1 PCBP1 PCBP2 PCNA PDHA1 PDLIM1 PEBP1 PEPD PES1 PGAM1 PGD PGK1 PGLS PGM1 PHGDH PKM PLAA PLRG1 PLS3 PMPCB PMVK PPA1 PPAN PPIA PPIG PPP1CB PPP1R7 PPP2CA PPP2R1A PPP5C PRDX1 PRDX4 PRDX6 PRKDC PRMT1 PRPF19 PSAT1 PSMA1 PSMA4 PSMA5 PSMA6 PSMB2 PSMC2 PSMC3 PSMC6 PSMD1 PSMD2 PSMD4 PSME3 PSPH PTGES3 RAB14 RAB21 RAC1 RACK1 RAN RANBP1 RARS1 RAVER1 RBM17 RBM26 RBM42 RECQL RHOA RNH1 RPL10 RPL10A RPL12 RPL13A RPL14 RPL18A RPL22 RPL23 RPL24 RPL27A RPL3 RPL30 RPL32 RPL34 RPL36 RPL4 RPL5 RPL7 RPL7A RPL8 RPL9 RPN1 RPS11 RPS12 RPS2 RPS21 RPS27A RPS3 RPS3A RPS4X RPS5 RPS6 RPS8 RRM1 RRP12 RSL1D1 RTCB RTN4 RUVBL1 S100A11 SAMM50 SAR1A SART3 SCRN1 SEC23IP SERBP1 SF1 SF3A1 SF3B3 SF3B5 SGTA SHMT2 SLC25A1 SLC25A4 SLC25A5 SMARCA5 SMC1A SMC2 SMC4 SMNDC1 SMS SNRNP200 SNRPD2 SNRPD3 SNRPE SNRPF SNU13 SOD1 SPTBN1 SRM SRP68 SRP9 SRSF1 SRSF3 SRSF7 SRSF9 SSB SSRP1 SSU72 STIP1 STT3A STX7 SUCLA2 SUPT16H SURF4 TAGLN2 TALDO1 TARDBP TARS1 TBCA TBL3 TCP1 TELO2 TNPO1 TOP1 TPI1 TPT1 TRIP13 TSSC4 TUBA1C TUBB8 TUFM TXN U2AF2 UBA1 UBA2 UBE2K UBE2M UBTF UCHL1 UQCRC1 UQCRC2 USP14 USP5 USP7 VAPA VARS1 VAT1 VCP VDAC1 VDAC2 VDAC3 VIM WARS1 XRCC5 XRN2 YWHAE YWHAH YWHAQ YWHAZ
Column: srep29808-s5.xls-Beads-Unnamed_3
Caption: Supplementary Table 4

Genes (266): AARS1 ABHD10 ACTB ACTG1 ACTR3 ADK ADRM1 ADSS2 AGK AIP ANP32E ANXA1 ANXA11 ANXA4 APEX1 APRT ARCN1 ATIC C1QBP CACYBP CALR CAND1 CAPZB CBX5 CCT3 CCT4 CCT5 CCT6A CCT7 CCT8 CD81 CFL1 CHORDC1 CISD2 CKB CLIC1 CLTC CNBP CNN3 CNPY2 COX6B1 COXFA4 CPNE3 CSE1L CTPS1 CTSC CTSD DARS1 DBNL DDB1 DDX1 DDX18 DDX21 DDX39B DDX42 DDX5 DEK DHX9 DNAJC3 DSTN DUT DYNLL1 ECHS1 EDC4 EEF1B2 EEF1G EEF2 EIF1AX EIF2S2 EIF2S3 EIF3B EIF3L EIF3M EIF4G1 EIF4H ENO1 ENO2 EPPK1 ERO1A ESD ETFA FARSB FASN FHL1 FKBP10 FKBP4 FLNA FLNC FSCN1 FUBP3 GAPDH GART GDI1 GDI2 GLG1 GLO1 GLRX3 GMPS GOT2 GSTP1 HADHA HAT1 HNRNPA3 HNRNPD HNRNPL HNRNPU HNRNPUL1 HPRT1 HSD17B10 HSP90AA1 HSP90AB1 HSP90B1 HSPA1A HSPA4 HSPA8 HSPD1 HSPH1 HYOU1 IGF2R ILF3 IPO5 IPO7 ITPA KHSRP KPNB1 LDHB LPCAT1 LRRC47 LTA4H MAPRE1 MCM3 MCM4 MDH1 MDH2 MIF MSN NARS1 NASP NDUFS5 NOP56 NSF NUMA1 NUTF2 OAT OCIAD1 OSTC PAICS PARK7 PARP1 PCBP1 PCBP2 PCBP3 PCMT1 PCNA PDXDC1 PEBP1 PEPD PGAM1 PGK1 PGM1 PGP PHGDH PIN1 PKM PLS3 PMM2 PPA1 PPIA PPIG PPP2CA PPP2R1A PRDX4 PRDX6 PREP PRKCSH PRKDC PRMT1 PSMA4 PSMA6 PSMC3 PSMD1 PSMD2 PTGES3 PUF60 RAB21 RANGAP1 RAVER1 RCC1 RCC2 RNH1 RPA1 RPL10 RPL12 RPL13A RPL14 RPL18A RPL22 RPL23 RPL24 RPL27A RPL3 RPL30 RPL32 RPL36 RPL4 RPL5 RPL7A RPS11 RPS12 RPS2 RPS21 RPS3 RPS3A RPS4X RPS5 RPS8 RSL1D1 RUVBL1 S100A11 SCARB2 SERBP1 SF3B1 SGTA SHMT2 SLC25A5 SMC1A SMS SNRNP200 SNX5 SOD1 SRSF1 SSRP1 STIP1 TALDO1 TARS1 TBCB TCP1 TLN1 TM9SF3 TM9SF4 TMED7 TMPO TNPO1 TPI1 TPT1 TRIM25 TUBA1C TUFM TXN U2AF2 UBA1 UBE2M UCHL1 UQCRC1 UQCRC2 VCP VDAC1 VDAC2 VIM WARS1 XPO5 XRCC5 YWHAE YWHAH YWHAQ YWHAZ
Column: srep29808-s3.xls-Elution-Unnamed_3
Caption: Supplementary Table 2

Genes (434): ABCF1 ABRACL ABRAXAS2 ACAT1 ACAT2 ACLY ACOT9 ACTB ACTG1 ACTN4 ACTR3 ADSS2 AHCY AIP AKAP12 AKAP8L ALDH2 ALDH7A1 ALDH9A1 ALDOA ANP32A ANP32B ANP32E ANXA1 ANXA11 ANXA6 ANXA7 AP1B1 API5 APOBEC3C ATAD1 BUB3 CACYBP CALR CAND1 CAP1 CAPNS1 CAPZB CBR1 CBX1 CBX5 CCAR2 CCT2 CCT3 CCT4 CCT5 CCT7 CCT8 CDC42 CDK5RAP3 CFL1 CHORDC1 CISD2 CKB CLIC1 CLTA CLTC CNBP CNN3 COMT COPB2 CORO1C COXFA4 CPNE1 CPSF6 CS CSE1L CSRP1 CSTF2 CTPS1 CUL4B CWC27 CYC1 DARS1 DDX1 DDX17 DDX21 DDX39B DDX5 DEK DFFA DHCR7 DHX9 DIAPH1 DNAJA2 DNAJC9 DPM3 DSP DSTN DUT DYNC1H1 ECHS1 EEF1B2 EEF1D EEF2 EFTUD2 EIF1 EIF1AX EIF2S1 EIF3A EIF3B EIF3E EIF3F EIF3L EIF3M EIF4A1 EIF4EBP1 EIF4G2 EIF4H ELOC ENO1 EPRS1 ERP44 ESD ETF1 ETFA EXOSC6 FABP5 FAF2 FARSB FASN FEN1 FHL1 FKBP4 FKBP8 FLNA FLNB FLNC FNTA FSCN1 FUBP1 G3BP1 GAPDH GART GLO1 GMPS GNB1 GNB2 GOT2 GPHN GPKOW GPS1 GSPT1 GSTO1 GTF2I H3C1 H3C15 HAT1 HCFC1 HDGF HDGFL2 HGS HINT1 HK1 HMGCS1 HNRNPA1 HNRNPA2B1 HNRNPA3 HNRNPD HNRNPDL HNRNPK HNRNPL HNRNPM HNRNPR HNRNPU HPRT1 HSD17B12 HSDL2 HSP90AA1 HSP90AB1 HSP90B1 HSPA1A HSPA4 HSPA4L HSPA8 HSPA9 HSPD1 HSPH1 HUWE1 HYOU1 IARS1 IDH2 IDH3A ILF3 IPO5 IPO7 IPO9 KPNB1 LDHA LMNB1 LPCAT1 LRPPRC LRRC59 LSM7 LTA4H MACROH2A1 MAPK15 MCM2 MCM3 MCM4 MCM5 MCM6 MCM7 MDH1 MDH2 MIF MRPL39 MRTO4 MYBBP1A MYH10 NAA10 NAMPT NARS1 NASP NCKAP1 NDUFS2 NOP56 NOP58 NPM1 NSUN2 NUBP2 NUP88 NUP93 NUTF2 OAS3 OSTC OXCT1 P4HB PA2G4 PAICS PAIP1 PARK7 PARP1 PCBP1 PCBP2 PCMT1 PCNA PDCD11 PDCD4 PDHA1 PDHB PDIA3 PDLIM1 PEBP1 PEPD PFAS PFDN5 PGAM1 PGD PGK1 PGLS PGM1 PGM3 PGP PHGDH PHPT1 PKM PLAA PLS3 PNP PPA1 PPIA PPIB PPM1G PPP2R1A PPP5C PRDX6 PRKDC PRMT1 PRMT5 PRPF19 PSMA4 PSMA6 PSMB1 PSMB2 PSMB3 PSMC1 PSMC2 PSMC6 PSMD11 PSMD13 PSMD6 PSMD8 PTGES3 PUF60 RAB21 RAB7A RABL6 RACK1 RAD50 RAN RANGAP1 RARS1 RBM26 RCC2 RECQL RHOA RHOC RNH1 RPA1 RPL10A RPL11 RPL12 RPL13A RPL14 RPL18A RPL22 RPL23 RPL24 RPL27A RPL28 RPL3 RPL30 RPL32 RPL34 RPL35A RPL36 RPL4 RPL5 RPL7 RPL9 RPN1 RPS12 RPS15A RPS2 RPS20 RPS21 RPS23 RPS26 RPS28 RPS29 RPS3 RPS3A RPS4X RPS5 RPS6 RPS8 RRM1 RRP12 RSL1D1 RTRAF RTTN RUVBL1 S100A11 SAE1 SAR1A SART3 SDHA SERBP1 SF1 SF3A1 SF3B1 SF3B3 SGTA SKP1 SLC1A5 SLC25A3 SLC25A5 SLC7A1 SMARCA5 SMC1A SMC2 SMC3 SMS SND1 SNRNP200 SNRPD2 SNU13 SOD1 SPTAN1 SRP9 SRRT SRSF1 SRSF3 SRSF7 SRSF9 SSB SSRP1 SSU72 STIP1 STRBP STUB1 STX7 SUGT1 SURF4 TAGLN2 TALDO1 TARS1 TBCA TBCD TCP1 TES THOC3 TIMM50 TLN1 TMPO TNPO1 TOP1 TPI1 TPT1 TRAP1 TRIM28 TRIP13 TUBA1C TUFM TXN U2AF2 UBA1 UBA2 UBE2M UBR7 UCHL1 USP14 USP5 VAT1 VCL VCP VDAC1 VDAC2 VDAC3 VIM VPS35 WDR43 WDR77 XPO1 XPO5 XRCC5 XRCC6 YARS1 YWHAE YWHAG YWHAH YWHAQ YWHAZ
Column: srep29808-s3.xls-Beads-Unnamed_4
Caption: Supplementary Table 2

Paper: PMC4944133 (part 1 of 2)
